Paper: PMC10038663 (part 1 of 2)
Gene lists read by software from the paper's tables and supplementary files (Rummagene). Names were converted to human gene symbols, whatever the organism studied; row order is not kept.

Column: elife-73189-fig1-data3.xlsx-Suppl_Table_S8-Unnamed_1
Caption: using a custom codeset and following NanoString guidelines. The codeset consisted of 386 probes (**Figure 1—source data 3**)  Nanostring probe codeset
Genes (339): RASSF7, ST18, HES1, CNTNAP5, CSRNP1, MRTFA, ZNF521, E2F3, CDX2, TRIM9, MYB, SPRY2, ETS2, DBX2, TOX3, RARB, LMO7, ZNF423, FTH1, ZNF414, EYA1, DLX6, APOA1, BMP4, TRNAU1AP, CCND1, MEF2D, TBX3, PSIP1, GRHL1, IRX2, HIPK2, KLF4, ADNP2, HMGA1, SIX3, TFAP2C, BCL11A, MTA1, NCAM1, ELF3, SETD1B, PTTG1, IRX1, PDLIM5, LDB2, PPARGC1A, NR0B1, COPS5, WDR83OS, HDX, FRYL, DBX1, GATAD2B, PTCH2, GLI3, TGIF1, SETD2, LZTR1, CYP26C1, ZNF821, CDR2, RUNX3, TBPL2, SIX1, HMGXB4, GLI2, HESX1, GAPDH, TOX, PDLIM4, CYP26A1, LMCD1, CDCA7, PCNA, MYNN, GRHL3, SPRY1, IRF8, SOX4, GBX2, ZNF385C, LIN28A, SMARCD1, DMBX1, TFAP2E, GSC, ZMYND11, SALL3, MSX2, SOX9, THRA, SMAD7, THRB, ID3, ZFHX3, DAD1, ZIC3, BAZ1A, KLF3, FEZF2, SNAI1, NKX6-2, IRX3, TCF12, PAX2, SCML2, PHF10, CREBL2, FOXP1, ZIC4, PDCD4, BCL2, MYCL, TLE1, TRIM3, HAND1, ZBTB1, TFAP2A, CAVIN1, INTS1, ZNF469, DMAP1, AFF1, KLF15, ZNF277, EBF1, EHMT1, IVNS1ABP, CRIP2, BRD8, GFI1, BCL7A, CDKN1B, MYSM1, MSX1, FOXI2, FGF3, PDLIM1, STOX1, PAX6, CDR2L, MLXIP, LFNG, HEY1, PNOC, LHX5, ASXL3, MIXL1, JADE2, DNMT3A, EZH2, SPRED1, ZIC1, NFKB1, FOXI3, MAML3, MBD3, LIN28B, FOXC2, CDX4, NANOG, MLLT10, TRIM24, CSRP1, ZBTB35, OVOL2, ESRRG, MAML2, CHD7, IRF6, PTCH1, HOXA2, NRIP1, RREB1, GATA3, IRF1, ACTB, RFX2, SP4, FOXI1, CSDC2, SMAD6, SPDEF, MDFI, FOXB1, VGLL2, ASXL2, ZNF185, HIC2, GCM1, E2F8, JDP2, ZEB1, ZIC2, DNMT3B, CBX1, NCOA2, DLX5, NFKB2, POGZ, AXIN2, CXCL14, TBX1, NEUROG2, DMRT3, SOX10, PHF20, PITX2, ARIH2, SALL1, PBX4, CBY1, DLX3, HMX3, FOXN2, TFCP2L1, HIVEP3, ECE1, LMX1A, E2F2, ZMYM3, PAX3, FUBP1, OTX2, MBNL2, TADA3, SALL4, HIVEP2, RUNX1T1, CNOT2, ISX, ZBTB46, RYBP, HES5, NAB1, PAX7, DNAJC1, HIF1A, TSHZ3, SOX13, SIX4, RFX3, TP53, PHTF1, CRYM, ELF5, HEY2, AXIN1, SMAD1, SOX11, ELF1, RUNX2, CSRP2, PITX1, KLF6, ZFP1, CANT1, CBX2, GRHL2, TBX2, STOX2, ABTB3, PUF60, ZNF518B, MIER1, LDHA, NSD1, CDX1, MLLT3, BTBD6, BACH1, FOXM1, TP53BP2, TBL1XR1, FOXF1, EHF, ZHX2, MGA, CNOT1, ZNF462, KAT2B, KLF5, SSTR5, ZFPM2, DACH1, LEF1, NSD2, SIN3A, ATF7IP, HOXC6, SMARCA2, EOMES, ZNF507, MEIS2, MID1, HOXB1, EN2, RFX4, TOX2, RRN3, LITAF, HOXA1, CITED2, KDM4A, NPAS3, RNF14, EYA2, ENC1, LMO1, TGIF2, EIF1AD, SIX2, NR2C2, ZNF516, CRTC1, NKX1-2, CEBPB, PRDM14, VGLL1, HOMER2, BMI1, GATA2, IGHMBP2, LMX1B, MEIS1, SMAD2, HMGA2, ID1, SAMD4A, LRP11, ID2, USF3, AATF, ING5, ZNF217, ZNF367, ATF3, KREMEN1

Column: elife-73189-fig1-data3.xlsx-Suppl_Table_S8-Unnamed_7
Caption: using a custom codeset and following NanoString guidelines. The codeset consisted of 386 probes (**Figure 1—source data 3**)  Nanostring probe codeset
Genes (303): INTS1, CDX2, MGA, LHX5, HIF1A, HOXB1, ACTB, PRDM14, SMAD2, IVNS1ABP, ENC1, TSHZ3, ATF3, AFF1, FOXN2, OTX2, TRIM9, SIX3, CBX2, SALL3, PITX2, KLF3, ELF1, DLX5, GRHL1, PAX7, IRF8, MDFI, MYC, MEIS1, SOX10, ASXL3, PDLIM4, ZNF185, ZNF516, DAD1, IRX1, GATA2, EPAS1, MSX1, HIVEP3, PDLIM1, JDP2, SPDEF, FRYL, ZBTB1, CNOT1, HOXA1, ASXL2, TLE1, RUNX1T1, ZFP1, CBFA2T2, ZIC1, ZNF277, HIPK2, ZEB1, EIF1AD, GBX2, FOXC2, KLF5, MSX2, CAVIN1, SMAD7, SOX3, LEF1, MRTFA, E2F3, FOXG1, E2F2, GAPDH, GCM1, SMAD1, GRHL3, LDB2, CYP26C1, TFAP2E, ZFHX3, BAZ1A, NANOG, NRIP1, NFKB2, IRX3, HIC2, CXCL14, FOXB1, KRT19, CYP26A1, CHRD, KLF15, ESRRG, MBNL2, RIPPLY3, CBX1, PTTG1, HOXA2, RFX3, PUF60, NR2C2, SOX11, TP53, TCF7, PDLIM5, RREB1, BTBD6, ETV1, IRF6, ZFPM2, ZMYM3, NEUROG2, MYSM1, MLXIP, SOX13, NCOA2, MYCL, TRIM3, SAMD4A, HDX, ST18, UBB, HMGA2, SMARCA2, TCF7L1, CDX4, BCL11A, SOX2, TFCP2L1, ELF3, CCND1, MAFA, ZNF821, EBF1, KRT7, MTA1, CBY1, BRD8, ZNF414, PBX4, IGHMBP2, GSC, GATAD2B, ABTB3, PAX6, IRF1, CANT1, SPRED1, THRA, MAML2, LFNG, TBXT, MID1, HIVEP2, PAX2, SNAI2, ING5, ARIH2, ZNF367, PITX1, CRTC1, ZIC4, ZNF469, ETS2, PPARGC1A, FEZF2, CRYM, DMRT3, LMX1B, DNMT3B, LMO7, ECE1, RASSF7, SIN3A, SIX1, MLLT3, EYA2, ISX, CDR2, PDCD4, FGF3, SPRY2, TCF12, SALL1, SETD1B, NKX1-2, MEIS2, COPS5, OVOL2, SPRY1, VGLL1, SOX4, HES1, TP53BP2, TRNAU1AP, NKX6-2, JADE2, CNTNAP5, GFI1, TBX1, TOX2, AATF, IRX2, GATA3, AXIN1, DMAP1, EHF, RFX2, BMP4, CHURC1, TBPL2, CEBPB, TOX, HES5, NFKB1, PHTF1, NTRK3, FTH1, TCF7L2, NR0B1, APOA1, USF3, PCNA, ZMYND11, SCML2, MBD3, GLI2, MIER1, AXIN2, ID3, RNF14, THRB, FOXF1, LITAF, BCL2, MYCN, ZBTB35, TADA3, CSRNP1, ZNF385C, CDX1, CITED4, ZNF507, TBL1XR1, PSIP1, ZBTB46, TFAP2C, TGIF1, DLX3, FUBP1, LIN28B, GLI3, FOXP1, HOXC6, HESX1, SNAI1, KAT2B, CITED2, CDCA7, MAML3, ZNF521, ELF5, GMNN, BHLHE40, DBX1, RFX4, PTCH2, HMX3, NCAM1, SSTR5, BACH1, HMGA1, VGLL2, EOMES, STOX1, LDHA, BMI1, CSRP1, LMCD1, KLF6, EHMT1, SOX1, SMARCD1, SIX2, CRIP2, DMBX1, CSDC2, ATF7IP, CSRP2, CREBL2, MIXL1, RUNX3, CNOT2, GRHL2, CDR2L, ZNF518B, NAB1, RARB, TFAP2A, LIN28A, IRF7, RUNX2, SOX9, KDM4A, FOXA2

Column: elife-73189-fig1-data3.xlsx-Suppl_Table_S8-Unnamed_11
Caption: using a custom codeset and following NanoString guidelines. The codeset consisted of 386 probes (**Figure 1—source data 3**)  Nanostring probe codeset
Genes (51): NFKB2, GRHL2, KLF6, MSX1, DLX5, TFAP2A, CSRNP1, CSRP2, CEBPB, KLF5, AFF1, PDLIM5, CDX2, PDLIM1, TFCP2L1, ETS2, RREB1, MBNL2, HIPK2, TADA3, HOXA1, ESRRG, SMARCA2, HIC2, VGLL1, MRTFA, MEF2D, LMO7, BACH1, ZNF185, NANOG, NCOA2, ZFHX3, ATF3, ELF1, GATA2, TFAP2C, CSRP1, GRHL3, TBX3, PPARGC1A, TRIM3, ZMYND11, RASSF7, ID3, PITX2, GRHL1, BTBD6, SCML2, SAMD4A, ZBTB46

Column: elife-73189-fig1-data3.xlsx-Suppl_Table_S8-Unnamed_12
Caption: using a custom codeset and following NanoString guidelines. The codeset consisted of 386 probes (**Figure 1—source data 3**)  Nanostring probe codeset
Genes (134): MLXIP, SOX4, CBX1, ZNF423, TRIM9, RUNX1T1, NR2C2, ZIC1, KAT2B, SOX13, ZNF277, MTA1, ZNF469, FEZF2, BRD8, MLLT3, SP4, DNMT3A, PTTG1, TOX3, ZBTB1, ZNF462, HESX1, ZMYM3, E2F3, ZHX2, SALL1, HIF1A, GATAD2B, STOX1, MGA, SOX11, ING5, USF3, CNOT1, GLI3, ZNF507, TGIF1, SALL3, VGLL2, TBL1XR1, HMGA2, HDX, MDFI, GLI2, SIN3A, CCND1, SMARCD1, NSD2, RNF14, DACH1, SMAD2, ZNF414, EZH2, NRIP1, PRDM14, DNMT3B, IRF8, IVNS1ABP, CITED2, SETD2, MAML2, ZNF521, EHMT1, HES1, JADE2, CRIP2, CBX2, BCL11A, ZIC3, HOXB1, CDR2, CBY1, MEIS1, CDR2L, ABTB3, CDX1, LDB2, MYCL, ZNF367, TOX2, GBX2, ZNF821, IRX1, LIN28B, ZBTB35, SIX1, PAX6, ATF7IP, BMI1, ZIC2, LMO1, LMX1B, MID1, MBD3, HIVEP3, SETD1B, EYA2, NSD1, CRTC1, EOMES, RFX2, HEY1, KDM4A, HMGA1, BAZ1A, LHX5, RFX3, SNAI1, MYSM1, PBX4, SIX3, SOX9, OTX2, LIN28A, ASXL2, FUBP1, ENC1, PDCD4, MEIS2, CDCA7, NAB1, E2F2, PHTF1, TCF12, FOXP1, ZNF516, ZNF385C, STOX2, GATA3, TRIM24, IRX2, ASXL3, PDLIM4

Column: elife-73189-fig7-data2.xlsx-Suppl_Table_S20-Supplementary_Table_S20_Downregulated_transcriptional_regulator_in_situ_expression_patterns
Caption: Summary of changes in downregulated transcriptional regulators based on in situ expression patterns
Genes (86): HIPK2, ISX, PDLIM1, GATA5, JMJD4, CAVIN1, ZNF185, NCOA2, SCML2, TRIM3, FOXO1, DLX3, HAND1, BACH2, BHLHE40, KLF6, PITX3, ATF3, FOXO3, SMAD9, ZFPM1, HIC2, HOXA1, MBNL2, TFCP2L1, GATA2, ID2, ZBTB46, ELF3, SERTAD2, PITX2, DLX5, HNF1B, LMO7, CEBPB, ZFHX3, RARB, CDX2, HOXA2, ZNF593, ETS2, RREB1, GATA6, KLF5, ELF1, PDLIM5, DIP2C, ATF1, CSRP2, SMARCA2, NANOG, IRF7, KLF2, CREB3L1, TBX3, MEF2D, GRHL3, TFAP2C, ZMYND11, ARID5B, ESRRG, MSX2, RASSF7, KLF4, GRHL2, AHR, FRY, CDX4, TFAP2A, GRHL1, GATA4, MSX1, MYC, BACH1, NFKBIZ, PPARGC1A, WWTR1, SMAD7, SMAD6, VGLL1, HIVEP2, HOXC6, OVOL2, CREG1, ID3, TFAP2E

Column: elife-73189-fig4-data1.xlsx-5h-Supplementary_Table_NI_transcription_factor_binding_sites_within_regulatory_sites_5h_after_node_graft
Caption: to the network contained within each site; a full list is also given in **Figure 4—source data 1**  List of GRN transcription factor binding sites within regulatory sites at 5h, 9h and 12h following a node graft
Genes (165): MTA1, PHTF1, HIF1A, ZBTB46, LHX5, MLXIP, NSD2, ETV4, SOX3, TFAP2A, YEATS4, SMARCD1, PITX2, CSRP2, IRF8, MEF2D, CDCA7, ZNF507, EZH2, ID3, EPAS1, PDCD4, CRTC1, HEY1, HIPK2, NSD1, HIC2, TFCP2L1, FEZF2, ETS2, DLX5, CITED2, GRHL3, HMGA2, TFAP2C, BACH1, NCOA2, ZNF821, LMO1, ESRRG, NFKB2, ZMYM3, ZIC2, GATA2, ZNF462, HMGA1, KAT2B, IRX2, TADA3, TGIF1, HOXA1, MYB, MYC, PRDM1, JADE2, MEIS1, PDLIM4, NANOG, RASSF7, E2F3, HESX1, MDFI, BAZ1A, ZNF277, MAFA, SIX1, E2F2, LIN28B, TBXT, BMI1, GLI2, MAML2, IRF7, ZFHX3, SMARCA2, ETV5, SMAD2, MSX1, BTBD6, CSRNP1, CEBPB, GRHL2, ZNF469, EOMES, TCF7L1, PPARGC1A, RUNX1T1, ZNF423, ZMYND11, SCML2, HES1, PDLIM5, NAB1, ID2, CBX1, TBX3, RFX3, RREB1, ETV1, KLF5, ZEB2, IVNS1ABP, HIVEP3, MYCN, MBD3, HAND1, PRDM14, FOXI3, NRIP1, GBX2, CDR2, ZHX2, ENC1, RNF14, KLF6, IRX1, SALL1, FUBP1, ZBTB1, TCF12, SP4, LMX1B, TCF7, ING5, OTX2, MID1, KDM4A, ZNF521, BHLHE40, LIN28A, SOX2, CDX2, DNMT3A, MGA, SIX3, TRIM24, SOX4, ATF7IP, ATF3, DNMT3B, SIN3A, MBNL2, SAMD4A, TBL1XR1, NKX6-2, CITED4, SOX13, MEIS2, TCF7L2, MRTFA, VGLL1, ZIC3, SOX11, ELF1, SALL3, CBFA2T2, ZNF516, STOX2, GRHL1, EHMT1, LMO7, CBX2, SETD2, ZNF185, CCND1

Column: elife-73189-fig4-data1.xlsx-5h-Unnamed_5
Genes (53): MYC, ZIC3, LHX5, NANOG, GRHL1, FOXA2, HOXA1, TF, DLX5, RREB1, ESRRG, GRHL3, EOMES, ATF3, ZNF423, HES1, BHLHE40, MSX1, SOX11, ETS2, HIF1A, IRF8, ZIC2, GATA2, GBX2, GRHL2, TGIF1, MEF2D, OTX2, CDX2, MEIS2, TBX3, KLF5, MYCN, ETV4, MAFA, MGA, SOX3, TCF7L1, TFAP2A, TFAP2C, NFKB2, SOX13, HEY1, HIC2, PITX2, BACH1, SOX4, ETV5, TCF12, ETV1, ELF1, SNAI1

Column: elife-73189-fig4-data1.xlsx-9h-Supplementary_Table_NI_transcription_factor_binding_sites_within_regulatory_sites_9h_after_node_graft
Genes (173): LIN28B, TCF7L1, ZMYND11, HMGA2, ZEB2, KLF5, ID2, ATF3, ZHX2, TBXT, HIF1A, HIPK2, IRX1, NKX6-2, SMARCD1, ZNF821, CBX1, PTTG1, IVNS1ABP, TRIM24, BAZ1A, MEIS1, SALL1, HES1, TCF7, HIC2, NSD1, ZBTB1, SOX13, BRD8, MEIS2, ZIC2, ZNF423, MEF2D, MSX1, MYC, EPAS1, FUBP1, BACH1, LIN28A, SOX4, TFAP2C, RFX3, ZNF507, BMI1, E2F2, PDLIM1, DNMT3A, CSRNP1, ETV4, MBNL2, MYCN, TFCP2L1, PHTF1, AFF1, ID3, NCOA2, CBFA2T2, SALL3, CDR2, MAML2, CBX2, ELF1, RUNX1T1, FEZF2, TBL1XR1, PPARGC1A, TBX3, SMAD2, LHX5, ZFHX3, ZNF469, CITED2, TCF7L2, MID1, VGLL1, NAB1, TRIM3, SMARCA2, LMO1, ING5, CBY1, LMX1B, SAMD4A, FOXI3, TFAP2A, PDCD4, PDLIM5, ZBTB46, EOMES, HAND1, ATF7IP, ZNF521, SOX3, MYB, YEATS4, NFKB2, LMO7, MGA, TCF12, KLF6, ZIC3, HEY1, SCML2, MLXIP, CSRP1, MRTFA, CSRP2, SIX3, SIX1, EHMT1, GATA2, ZMYM3, SOX11, GRHL2, HIVEP3, GRHL1, GLI2, KAT2B, HESX1, CCND1, ZNF185, SOX2, CDCA7, ETS2, FOXA2, RASSF7, ETV1, BHLHE40, NSD2, HOXA1, TADA3, MAFA, GBX2, IRX2, MDFI, ESRRG, PRDM1, IRF8, CRTC1, TGIF1, MTA1, RREB1, MYCL, RNF14, CEBPB, E2F3, BTBD6, GRHL3, DNMT3B, JADE2, ETV5, PRDM14, IRF7, ZNF277, SETD2, DLX5, STOX2, SNAI1, CDX2, NANOG, HMGA1, HOXB1, KDM4A, SIN3A, CITED4, OTX2, ZNF516, PDLIM4, ZNF462, MBD3, EZH2, ENC1

Column: elife-73189-fig4-data1.xlsx-9h-Unnamed_5
Genes (63): GATA2, HIC2, TF, BHLHE40, HIF1A, SIX3, CEBPB, SALL1, SP4, LMX1B, SOX4, GRHL3, SOX3, ZIC3, ATF3, SOX2, TGIF1, FOXA2, ETS2, TBX3, RREB1, CDX2, PITX2, SOX11, MEF2D, MAFA, ZIC2, GRHL2, HEY1, IRF8, TCF7L2, TCF7L1, GBX2, ETV4, DLX5, MYCN, TFAP2A, GRHL1, ZNF821, KLF5, ESRRG, ZNF423, TCF12, ETV5, MEIS2, HES1, HESX1, MGA, NFKB2, IRF7, NANOG, SOX13, BACH1, ELF1, MSX1, E2F2, EOMES, KLF6, HOXA1, MYC, SNAI1, OTX2, LHX5

Column: elife-73189-fig4-data1.xlsx-12h-Supplementary_Table_NI_transcription_factor_binding_sites_within_regulatory_sites_12h_after_node_graft
Genes (175): SIN3A, PDLIM4, E2F2, BRD8, YEATS4, HIVEP3, BACH1, SALL1, SETD2, NFKB2, TGIF1, ZBTB1, CITED4, TBL1XR1, PDCD4, RNF14, TRIM24, SOX2, DNMT3B, BHLHE40, MEIS1, TCF7, CITED2, GRHL3, IRF8, PPARGC1A, MBNL2, E2F3, HOXA1, LHX5, STOX2, GRHL2, EZH2, IRX1, CSRNP1, MYCL, PTTG1, FEZF2, MLXIP, SALL3, ETV1, IVNS1ABP, ATF7IP, GRHL1, TADA3, SOX11, HOXB1, PHTF1, DNMT3A, CBY1, MRTFA, CDR2, HES1, VGLL1, EHMT1, GLI2, KLF6, HIPK2, CBFA2T2, ID3, ZNF507, LMO7, MYCN, ID2, ELF1, NANOG, MEIS2, ETV5, CEBPB, ZBTB46, SOX3, SNAI1, TBX3, ZNF277, ZMYND11, BMI1, MTA1, HAND1, LIN28A, BAZ1A, ZNF185, OTX2, TFCP2L1, ZNF516, TCF7L2, SOX13, AFF1, SAMD4A, ENC1, SMARCA2, MBD3, ZNF469, SCML2, TFAP2C, MYC, GATA2, HESX1, FUBP1, HMGA2, SOX4, MSX1, CSRP2, TCF12, KDM4A, TFAP2A, PRDM14, ZEB2, MAML2, MAFA, ZNF462, SIX1, ZNF521, PITX2, RREB1, CBX1, MYB, IRF7, ZIC3, NAB1, MDFI, SP4, EPAS1, ZIC2, NSD1, MID1, HEY1, LIN28B, CRTC1, NRIP1, ING5, RASSF7, ZNF423, CDCA7, HIF1A, CDX2, ATF3, ETS2, MEF2D, ZNF821, NSD2, ZFHX3, BTBD6, GBX2, DLX5, TCF7L1, KAT2B, FOXA2, CCND1, HIC2, MGA, LMO1, SIX3, ESRRG, RUNX1T1, PDLIM1, FOXI3, RFX3, NKX6-2, TRIM3, SMARCD1, EOMES, ZMYM3, CBX2, ZHX2, LMX1B, TBXT, NCOA2, ETV4, IRX2, KLF5, PRDM1, PDLIM5, HMGA1, JADE2, SMAD2

Column: elife-73189-fig4-data1.xlsx-12h-Unnamed_5
Genes (65): GRHL2, SALL1, SOX13, BHLHE40, TCF12, ETS2, LHX5, KLF6, PITX2, MGA, ZNF821, GLI2, MYCN, TBX3, HIF1A, IRF7, NFKB2, OTX2, HEY1, SOX2, FOXA2, DLX5, RREB1, NANOG, TFAP2A, SOX11, SOX4, LMX1B, GRHL1, MEIS2, E2F3, SP4, BACH1, GATA2, ZIC3, EOMES, HOXB1, MYC, HES1, IRF8, ZIC2, HOXA1, TCF7L1, TFAP2C, CDX2, ATF3, ZNF423, HESX1, HIC2, KLF5, ELF1, ETV5, SOX3, CEBPB, SIX3, TCF7L2, GRHL3, SIX1, MEIS1, NKX6-2, MEF2D, GBX2, TF, MSX1, TGIF1

Column: elife-73189-fig3-data1.xlsx-GRN_Expression_profile-Unnamed_1; elife-73189-fig3-data1.xlsx-GRN_NanoString_expression-Unnamed_1; elife-73189-fig3-data1.xlsx-GRN_candidate_NI_genes-Unnamed_3
Caption: regulators – 156 that are enriched and 57 that are depleted in induced tissues (**Figure 3—source data 1**)  Integrated GRN gene expression profile
Genes (212): RFX3, ZNF516, TADA3, ID3, SMARCA2, CDX2, LHX5, ELF1, ZNF507, STOX2, IRX2, MYCN, LMO7, HIVEP3, PRDM1, GRHL1, SMARCD1, SALL3, MYCL, BRD8, PDLIM5, TGIF1, SIX1, LIN28B, CITED4, LDB2, ZEB2, CRTC1, ABTB3, MBD3, MRTFA, ZNF185, SOX1, PHTF1, KLF5, NKX6-2, GLI2, NFKB2, HMGA2, DLX5, ZNF462, HIPK2, SOX13, SIN3A, ETV5, CBX2, VGLL1, CBFA2T2, OTX2, DACH1, EPAS1, MLXIP, EZH2, PDLIM4, PBX4, SAMD4A, TBXT, SOX2, ZNF277, USF3, PRDM14, ETV4, ZMYM3, TBX3, GLI3, DNMT3B, PPARGC1A, ZIC2, ATF3, GATAD2B, HIF1A, ZBTB1, ZNF385C, ZNF414, KDM4A, CRIP2, TCF7, MYSM1, ATF7IP, PAX6, MYC, ZMYND11, SETD1B, BHLHE40, VGLL2, FEZF2, CDX1, BTBD6, CDCA7, HMGA1, RUNX1T1, FOXI3, TFAP2C, E2F2, ZIC3, MAFA, BMI1, ASXL2, SOX4, PITX2, MEF2D, TFAP2A, HIC2, SOX9, GATA2, TOX2, IRX1, CITED2, AFF1, MID1, CSRP2, FOXP1, ESRRG, DNMT3A, FOXA2, SIX3, E2F3, BAZ1A, BACH1, ZIC1, TRIM3, SNAI1, MAML2, PDCD4, MSX1, CNOT1, BCL11A, LMO1, TCF7L1, TOX3, CSRP1, PDLIM1, ZBTB35, HOXA1, ZHX2, EYA2, LMX1B, SOX3, CDR2, NAB1, CDR2L, CBX1, TBL1XR1, ZNF367, NSD1, HEY1, STOX1, NCOA2, TCF12, TCF7L2, HESX1, ZBTB46, ZNF423, SOX11, ETS2, HES1, MTA1, RNF14, NSD2, HAND1, ID2, CEBPB, TFCP2L1, NANOG, JADE2, HOXB1, RREB1, TRIM24, KAT2B, CBY1, IRF7, MEIS1, ING5, RFX2, YEATS4, SP4, PTTG1, SETD2, GBX2, SMAD2, ZNF469, ETV1, EOMES, TRIM9, GRHL3, MYB, NRIP1, GATA3, HDX, CSRNP1, ZFHX3, EHMT1, RASSF7, MBNL2, MGA, MEIS2, IVNS1ABP, ZNF521, ASXL3, FUBP1, SALL1, NR2C2, SCML2, ZNF821, KLF6, GRHL2, IRF8, MLLT3, MDFI, CCND1, ENC1, LIN28A

Column: elife-73189-fig3-data1.xlsx-GRN_Expression_profile-Unnamed_2
Caption: regulators – 156 that are enriched and 57 that are depleted in induced tissues (**Figure 3—source data 1**)  Integrated GRN gene expression profile
Genes (185): PRDM14, ASXL2, USF3, PDLIM4, HMGA2, SOX3, CDR2L, LMX1B, NFKB2, TCF7L2, SOX4, KLF5, ID3, SP4, BCL11A, MYC, ETS2, SIN3A, CDX1, BACH1, TCF7, CBY1, CDX2, HIPK2, RREB1, SOX11, MBD3, MAML2, OTX2, DACH1, TBXT, HEY1, GLI2, TADA3, ABTB3, TRIM9, IRF7, CSRP2, RFX2, MYCL, DLX5, SMARCD1, EYA2, JADE2, CRIP2, CSRP1, TFAP2C, SALL3, GATAD2B, ZIC2, SAMD4A, PPARGC1A, ZNF414, MRTFA, BHLHE40, ZEB2, HMGA1, HOXB1, BTBD6, MID1, TRIM3, YEATS4, CITED2, MEIS1, EOMES, TOX3, SETD1B, MLXIP, PDLIM1, TFAP2A, GRHL3, ID2, VGLL1, ZNF521, LHX5, MTA1, LMO1, ING5, ZNF385C, SOX9, HES1, CBFA2T2, ATF7IP, MEF2D, SALL1, RASSF7, BRD8, ZMYND11, PITX2, E2F3, SNAI1, ZFHX3, SETD2, CBX1, MSX1, DNMT3B, EHMT1, MAFA, CITED4, CSRNP1, ZHX2, CDCA7, FOXA2, SIX1, PDLIM5, SOX2, MYCN, HESX1, GATA3, CDR2, LMO7, MDFI, ZIC1, ZBTB46, HIC2, LDB2, ZIC3, TRIM24, ELF1, SIX3, GRHL1, IRX2, IRF8, NRIP1, IRX1, VGLL2, ZBTB1, HIVEP3, TCF3, CEBPB, FUBP1, ZNF516, MBNL2, CCND1, FEZF2, EPAS1, ZNF821, NR2C2, PDCD4, ETV4, PAX6, HIF1A, LIN28B, ZNF277, ZMYM3, PTTG2, NANOG, NKX6-2, NSD2, GATA2, CRTC1, ETV1, SOX13, TBL1XR1, MYSM1, HOXA1, STOX2, KLF6, KAT2B, FOXP3, GRHL2, NAB1, RUNX1T1, SOX1, HDX, NSD1, EZH2, PBX4, ETV5, ATF3, BMI1, BAZ1A, SCML2, TGIF1, MYB, TFCP2L1, CBX2, PHTF1, GBX2, LIN28A, RNF14, MEIS2, DNMT3A, ASXL3, ZNF423

Column: elife-73189-fig3-data1.xlsx-GRN_RNAseq_expression_galGal5-Unnamed_2
Caption: regulators – 156 that are enriched and 57 that are depleted in induced tissues (**Figure 3—source data 1**)  Integrated GRN gene expression profile
Genes (25): FOXP1, EPAS1, PRDM1, TCF12, ZNF507, PTTG1, STOX1, TCF7L1, TOX2, MRTFA, MGA, NCOA2, ZBTB35, ZNF469, USF3, GLI3, ESRRG, IVNS1ABP, FOXI3, ZNF185, NSD2, JADE2, E2F2, KDM4A, SMAD2

Column: elife-73189-fig3-data1.xlsx-GRN_RNAseq_expression_galGal5-Unnamed_3
Caption: regulators – 156 that are enriched and 57 that are depleted in induced tissues (**Figure 3—source data 1**)  Integrated GRN gene expression profile
Genes (198): MRTFA, SIN3A, E2F3, BACH1, ZIC1, SALL3, ZNF277, SIX3, ETV5, HMGA2, SOX3, RFX3, SOX2, ATF3, HOXB1, PTTG2, TCF3, NR2C2, HESX1, TRIM9, ZNF821, SOX9, CSRP2, RNF14, ZNF414, GRHL2, AFF1, CBFA2T2, HIF1A, SOX11, EZH2, FOXA2, ZMYM3, MLLT3, BTBD6, SMARCA2, SOX1, PDCD4, EYA2, ID2, OTX2, HEY1, BCL11A, LMO1, NANOG, ZMYND11, TOX3, KLF5, GATA3, SOX4, IRF7, VGLL1, MBD3, PDLIM5, SALL1, GATAD2B, MAML2, LMO7, ZEB2, CSRNP1, ID3, ZBTB46, DNMT3A, ETV1, ZNF423, RFX2, NSD1, MYB, ZHX2, SETD1B, TGIF1, NAB1, HDX, EOMES, BHLHE40, STOX2, USF3, ASXL3, HIPK2, LDB2, ZIC3, BMI1, TRIM24, PDLIM4, CDR2, PAX6, CSRP1, RASSF7, ZNF462, CBX1, ETS2, TFAP2C, CDX2, YEATS4, NRIP1, ZNF367, DNMT3B, ATF7IP, MEIS2, PDLIM1, ENC1, ESRRG, ZNF385C, SIX1, TRIM3, LMX1B, SAMD4A, MYCL, TFCP2L1, DACH1, TBXT, ASXL2, NKX6-2, IRF8, HAND1, BAZ1A, SMARCD1, CDX1, PHTF1, FUBP1, GLI3, ZNF516, MEF2D, EPAS1, TCF7L2, MSX1, GRHL1, MAFA, ZIC2, FEZF2, MEIS1, TCF12, KLF6, GBX2, LIN28A, KAT2B, SETD2, MDFI, RUNX1T1, CBX2, RREB1, PITX2, EHMT1, GATA2, CBY1, MYC, MID1, TADA3, TBX3, CITED2, CDCA7, ING5, CDR2L, FOXP3, HMGA1, NFKB2, HIC2, CCND1, TBL1XR1, MBNL2, ZBTB1, TCF7, SCML2, VGLL2, CITED4, MYSM1, IRX1, IRX2, SP4, SNAI1, MLXIP, HES1, HIVEP3, ABTB3, PBX4, ZNF521, LIN28B, TFAP2A, DLX5, GRHL3, HOXA1, ZFHX3, CNOT1, NSD2, ETV4, MTA1, PPARGC1A, SOX13, BRD8, MYCN, CEBPB, CRTC1, GLI2, CRIP2, ELF1, LHX5, JADE2, PRDM14
